Source: Rummagene, which extracts columns of genes from supplementary tables. Genes are given as human symbols even where the study used another organism, and not in the table's order.

Genes (57): C17orf58 ATP1B3 SMOX FAM167B NFKB1 BHLHE41 MRPS6 CD200 ECH1 ORMDL2 PMEPA1 PTRH1 TRAF5 IFI35 SKIL AGTRAP GMFG SRI CPE COMMD8 MRPL12 C1orf21 LIMS1 MNDA ESYT1 MPZL3 SIT1 UBE2Q2 ARFRP1 IL1RN CMSS1 CLEC4E TC2N DUSP4 MT1E POLR3GL SLC16A10 HMGA1 TXNIP LRATD2 CHMP2A ATP5MC1 CXXC5 RPA2 TIPE2 LCK THBS1 FARSA CDK2AP2 NCS1 NMB TNFRSF12A THEMIS2 PSMB9 GON7 NAA50 IFI16
Column: dd8daaa55659f72c4c13b847.xlsx-SIG_combined_2020-11-28-Unnamed_6
Caption: (Fig. 4B&C). Further analysis revealed that the majority of the differentially expressed genes (DEGs, **Supplementary Table 3**)

Paper: PMC8020997
